Paper: PMC3398241
Gene lists read by software from the paper's tables and supplementary files (Rummagene). Names were converted to human gene symbols, whatever the organism studied; row order is not kept.

Column: v1.xml-Table_1-enzyme
Genes (37): FMO1, CYP3A4, AKR1C1, AKR1B1, CYP2D6, CYP2C9, SULT1A3, CYP3A5, SULT1A2, CYP2F1, NAT1, CYP2W1, SULT2A1, AKR1B10, CYP2A6, CYP3A7, CYP2B6, CYP2E1, AKR1C2, AKR1C4, SULT1A1, SULT1C3, SULT1B1, NAT2, FMO3, CYP4B1, CYP1A2, CYP2A13, AKR1A1, AKR1C3, SULT1C2, CYP2C19, FMO2, CYP1A1, CYP2C8, SULT1E1, CYP1B1

Column: v1.xml-Table_2-enzyme
Genes (18): SULT1A3, CYP1A2, CYP2W1, CYP3A5, CYP2A13, CYP3A4, CYP2A6, CYP2C19, CYP2E1, CYP4B1, SULT1A1, CYP2C9, SULT1B1, CYP2F1, CYP1B1, CYP3A7, CYP1A1, CYP2D6

Column: v1.xml-Table_3-enzyme
Genes (15): CYP2C19, SULT1A1, SULT2A1, CYP3A7, CYP3A4, CYP2A6, CYP2C8, CYP1B1, CYP2B6, CYP2C9, CYP2D6, CYP1A1, CYP1A2, CYP3A5, CYP2E1

Column: v1.xml-Table_4-enzyme
Genes (43): UGT2B15, AKR1C1, UGT2B10, UGT1A10, CYP2C8, CYP2A13, CYP2C19, AKR1B1, UGT1A8, CYP1A2, CYP3A4, UGT1A4, UGT2B17, GSTM1, CYP2A6, AKR7A2, UGT1A3, AKR1C2, GSTA2, GSTA1, UGT1A7, CYP1A1, CYP2E1, CYP2C9, NAT1, GSTA3, UGT1A1, SLC35A2, AKR7A3, AKR1B10, GSTP1, CYP1B1, AKR1C4, CYP3A5, CYP3A7, UGT1A9, UGT1A6, NAT2, GSTM2, UGT2B7, UGT2A1, CYP2D6, CYP2B6
